Paper: PMC10888576
Gene lists read by software from the paper's tables and supplementary files (Rummagene). Names were converted to human gene symbols, whatever the organism studied; row order is not kept.

Column: ijms-25-02009.nxml-Table_4-PARK
Genes (16): ATP13A2, DNAJC13, DNAJC6, EIF4G1, FBXO7, GIGYF2, HTRA2, LRRK2, PARK7, PINK1, PLA2G6, PRKN, SYNJ1, UCHL1, VPS13C, VPS35

Column: ijms-25-02009.nxml-Table_4-Gene
Genes (17): ATP13A2, DNAJC13, DNAJC6, EIF4G1, FBXO7, GIGYF2, HTRA2, LRRK2, PARK7, PINK1, PLA2G6, PRKN, SNCA, SYNJ1, UCHL1, VPS13C, VPS35
